Paper: PMC11128205
Gene lists read by software from the paper's tables and supplementary files (Rummagene). Names were converted to human gene symbols, whatever the organism studied; row order is not kept.

Column: jciinsight-9-177720-s156.pdf-0-Ab_specificity
Genes (18): CCR4 CCR6 CCR7 CD4 CD40LG CD69 CD8A CXCR3 CXCR5 IL10 IL13 IL4 IL5 IL7R PTGDR2 TNF TNFRSF4 TNFRSF9

Column: jciinsight-9-177720-s160.xlsx-Figure_2A-NET_PRODUCTION_-_BMA_10ug_mL_pg_mL_0_01
Genes (6): IL10 IL13 IL4 IL5 IL6 IL9
